Gene lists read by software from the paper's tables and supplementary files (Rummagene). Names were converted to human gene symbols, whatever the organism studied; row order is not kept.

Genes (13): ALK, AMER1, APC, ARAF, ARID1A, ATRX, BAP1, BCOR, BRAF, BRCA1, BRCA2, CCND1, CCNE1
Column: 40478_2023_1586_MOESM2_ESM.pdf-0-List_of_95_genes_analyzed
Caption: libraries containing captured DNA fragments were subsequently sequenced on an Illumina NovaSeq instrument as **2**  Additional file 2: Table S1. List of the 95 genes sequenced by next-generation DNA sequencing

Genes (14): AKT1, CDK4, CDK6, CDKN2A, CIC, CTNNB1, DDR2, DICER1, EGFR, ERBB2, ERBB3, ERBB4, ERCC2, ESR1
Column: 40478_2023_1586_MOESM2_ESM.pdf-0-Unnamed_0

Genes (13): CDH1, FGFR1, FGFR2, FGFR3, FGFR4, FOXL2, FUBP1, GATA3, GLI1, GLI2, GNA11, GNAQ, GNAS
Column: 40478_2023_1586_MOESM2_ESM.pdf-0-Unnamed_1

Genes (9): FBXW7, HRAS, IDH1, IDH2, KRAS, LZTR1, MAP2K1, MDM2, MDM4
Column: 40478_2023_1586_MOESM2_ESM.pdf-0-Unnamed_2

Genes (13): MYC, MYCN, NF1, NF2, NOTCH1, NRAS, PALB2, PDGFRA, PDGFRB, PIK3CA, PIK3R1, POLE, PRDM6
Column: 40478_2023_1586_MOESM2_ESM.pdf-0-Unnamed_3

Genes (12): PTEN, RAC1, RB1, RET, RICTOR, RNF43, ROS1, SDHA, SDHB, SDHC, SDHD, SMAD4
Column: 40478_2023_1586_MOESM2_ESM.pdf-0-Unnamed_4

Genes (10): PTCH1, SMARCB1, SMO, SPRED1, STK11, SUFU, TP53, TSC1, TSC2, WT1
Column: 40478_2023_1586_MOESM2_ESM.pdf-0-Unnamed_5

Paper: PMC10276389
